Paper: PMC11497678 (part 3 of 4)
Source: Rummagene, which extracts columns of genes from supplementary tables. Genes are given as human symbols even where the study used another organism, and not in the table's order.

Column: ALZ-20-6205-s001.xlsx-Sup_Table_6A-Names
Genes (1323): ITIH1 CTBS S100A4 CSF1 CDH22 LRRN1 COL18A1 IMPA1 FSCN1 OLFML3 F12 GSTO1 ELN NAXE TNXB LFNG RECK SERPINE2 DDR1 NTNG1 CHID1 ATRN HPR APLP1 SYT1 LMAN2 MDGA1 GALNT15 AEBP1 PCDH7 C2 SEMA4B CTSC EFNB1 ERBB4 HBB FCGBP MATN2 THBS1 CALM1 ADAM15 LRRC4B NXPH4 GFRA3 ASAH1 DCD SERPINA6 TMPRSS13 NOTCH3 PCDH8 IFNAR2 SPARCL1 CD44 SORT1 LY6H GLOD4 CHL1 FKBP1A TWSG1 EFNB2 COTL1 TPM1 SKP1 MATN3 ORM2 QSOX2 GSTP1 IGLON5 FCGR3A CRELD1 SCG5 LGALS1 CNTN2 PLG CANX SELENBP1 ADIRF ADAMTS2 MGAT2 CRTAC1 PEBP4 SHBG CHRD LGI1 RAB35 CACNA2D3 CLIC4 LDHB HSPA2 EPHA7 PILRA NELL1 SMPDL3A CTSA ST8SIA5 SCGB1A1 IGFALS L1CAM NECTIN1 MASP1 PROC CYCS DIPK1C AMBP GAS6 GDI2 CEL NXPH1 TKT GRN COL4A1 RTN1 COL1A2 ATP6AP2 MEGF9 CARTPT MIA B3GALNT1 CD9 GALNT17 FRMPD1 SEMA3G GRB2 TMSB10 CXADR FGFR1 SGCE DPT PVALB ANXA2 CCER2 HS6ST3 ANPEP TPPP3 TUBA1C COL6A2 CFD ESAM GALNT1 CLEC11A FCGR2A ACTA2 SEZ6L2 PAPLN GPR37L1 ADM SELPLG UBC AFM PGLYRP2 ACTB MFAP4 WFIKKN2 ISLR ATP6AP1 NPDC1 CA1 CA11 MT1E GALNT13 APOC1 TMEFF1 IGFBP6 KRT26 CST3 CD99L2 SULF2 NRGN DLST BMP1 IGLL1 SEMA3F BDNF SRGN FAM20B CPVL PCDHGC5 HLA-G BCAM IDS NCAM1 FOLR3 SPINT2 XYLT1 MT3 ST3GAL6 CDH18 PRSS2 PTPRZ1 TK2 TFPI TF PTPRF YWHAH CACHD1 MFRP OSCAR CHI3L1 GBA1 UNC5D ATP1A2 CETP TTR F13B FITM1 CDH1 LGALS3 SIGLEC14 PPIAL4E MT1F NCAN NDRG4 CDH9 GNRH1 NRXN3 OLFM1 SEMA6A POTEE HSPA13 ARHGDIA PALM PCDHGC3 GPR37 SEL1L STAB1 TNR ADAM23 C4BPA OAF C8A PTPRJ CADM1 IGSF21 TRHDE MMP11 UBQLN2 ZNF648 VSTM2B ERP44 VNN1 SHISA7 COL4A2 MIF PLTP AMY1A APCS SELL MESD SBSN CORO1A PSAT1 RAB1A CBLN4 CLMP PCSK6 PLOD3 PLOD1 CBLN2 PZP C1QTNF1 CHST3 GDI1 SLITRK4 CNTN3 CDH5 PTPRD GSR FLNA NID1 PCDH1 TNFRSF12A PRDX4 TIMP1 GM2A COCH DNAAF1 PLXNB3 SEMA6D VWC2 LTBP2 ITGBL1 PTPRG TBCA TNC VSIG4 YWHAZ VCAM1 ENPP2 NPTX2 NUCB1 FBLN1 PRNP BCAN CP CA2 MANBA SPARC SIGLEC5 ADGRB1 SLPI SLC39A10 C1orf56 SERPINA1 RNASE2 ADAMTS4 FKBP2 KIAA0319L CHST8 PITHD1 P4HB SCUBE2 CNTN1 SERPINA7 CBR1 CADM3 PLA2G15 CPN2 PLXNB2 CFHR3 TMSB4X FAM234B CD99 PRSS23 ICOSLG SCUBE1 NOTCH2 MARCKS FETUB LRRC4 MLEC METRN CFH NEO1 CHIT1 HAPLN4 IGFBP4 GC LTF NLGN3 APOF ART3 MT1H SERPINC1 STMN3 TXNDC17 PDIA3 PDGFRB TPBG FOLR2 GPC1 CCN2 ALCAM RARRES2 SOD2 NGFR ACTG2 DNAH5 SPINK6 LRP8 MMRN2 NLGN4Y ANXA5 A2M CBR3 KDM2A CRISP3 MB ITIH5 RELN CDH6 OMD NDRG2 HSPG2 HPX FURIN MGAT1 IGFBP2 CNTNAP5 ABHD14A DIPK2B MMP2 POTEF EXT2 CTSH FAIM2 KRT2 CHGA COL12A1 ENO1 SERPINB1 BGLAP SPON1 SERPINA4 FAM174A SUSD5 PPIAL4A CKB LINGO1 PRKCSH KCTD12 TNFRSF21 B2M CDH13 PHLDB3 LCP1 TATDN1 ALDOA LDHC EPDR1 QPCT GMFG ECRG4 CHST15 FRZB PRCP NAGA MEGF8 SPOCK3 MAN2A2 C3 SYT11 GPNMB PLBD2 GLG1 CNTNAP4 FGB GMFB COL3A1 TPP1 PTN PLXDC2 CD248 RCN2 STMN4 SERPINA3 TGOLN2 FOLR1 SHISA6 DOCK10 KRT18 CLEC3B METRNL CPB2 F5 TIMP4 ADAM10 SIL1 KIAA0319 ITM2C MAN1C1 SEMA7A PON1 SORL1 SERPING1 FUCA2 PON3 MT1G UBQLN4 CYRIB CLASRP POMC PGRMC1 UNC5C AQP4 S100A6 LAMA5 HAPLN2 HSPA1A OMG MT2A MT1B TPST1 PI16 KRT12 TPM2 NUTF2 STK31 MOG NDST1 A1BG SLC38A10 MIA3 APOA1 DSTN CRYM RNASE1 CTSF PREP KITLG TALDO1 CD55 ASPH C1QTNF4 LINGO3 NCMAP TUBA1B NPY EFEMP2 PDIA6 TFRC CTSZ ST6GALNAC1 NUCB2 FAP S100A7 KRT24 PGRMC2 FGFR2 PKM CAMK2B C9 APP SEMA3B SST SPINK1 NCSTN COL6A1 VSTM2A APOA4 THBS2 CFB COLEC11 BPNT2 B3GNT9 NEU1 IGF2 XXYLT1 GOLM1 DEFA1 ADA2 AZGP1 BGN CPB1 TMEM132B RNASE6 DNER KRT14 RTN4RL1 TMED7 VCAN CACNA2D1 NPTXR APOM MDN1 DES HEXB PIK3IP1 ACTA1 PCYOX1 MELTF EXOC3L4 CNTNAP2 ARMH4 VIM IGFBP3 GGH POFUT4 SH3BGRL3 ROBO2 PPIA EXT1 STX12 MT1X RBP3 COL28A1 LAMB2 KRT28 ADGRL1 NRP2 ATF6B EPHA10 GINM1 LAIR1 QDPR CD81 HTRA1 SEZ6 SIRPA FCGR3B OLFM2 PCDH17 NTRK2 PFN1 THBS4 TAC1 KRT1 ANG TMEM132E SPP1 DBI NEDD8 MANEAL CA10 HDHD2 VCL PIGR NLGN4X PPIAL4C KLK7 HLA-DRA COL14A1 HSP90B1 C4B FXYD6 SEMA6C SERPINA5 MT1A CLU ADAM9 RNF13 PGAM1 COL1A1 DTD1 PLEKHB1 B4GALT1 GALNT10 ITGA7 C16orf89 CD93 FABP5 LAMP5 NELL2 MAN1B1 FBLN2 TNNC2 UBB NLGN1 PCSK5 ANXA1 S100B GNS HABP2 GLRX SPINT1 ECM1 PODXL2 OPTN HSPA5 ST6GAL2 CCDC126 CHST10 PDIA4 NCAM2 LRTM2 SLITRK5 ROBO1 B3GNT2 MGAT5 ICAM1 GABARAPL2 CLN5 SIRPG SCRG1 MINPP1 PGAM4 CTSO C6 CPM SCN4B LIPA DSG2 LRG1 PRG4 IL18BP SEMA4D CTSS SNCA PSAP UACA SYT2 PBXIP1 CNTN5 MSN QSOX1 CFI CD59 CSPG5 LGMN AHSG PTPRS CEND1 DLK2 CTSL PTGDS CRISPLD1 SORCS3 FAM20C CTSB PCSK2 ISLR2 APOC3 NIF3L1 MMP17 SLC3A2 LYZ ALDOC ESD LUM CFL1 MSTN SCN2B LSAMP YWHAQ IL1RAPL1 SLC6A1 MDGA2 APOA2 ENPP6 AGA UQCC4 EPHB2 IGSF1 PDGFD PCOLCE ATOX1 POSTN CDH15 GPC4 SOD3 POMGNT1 SYT7 YIPF3 CDH8 ADAMTS8 CFP NID2 ENDOD1 FGG PDGFA LAMP2 SERPINA10 NICOL1 PEBP1 CUTA DDB1 DPYSL2 PAMR1 ATP1B2 APLP2 TMCC1 SAA4 CD5L TEX15 FBN1 VAMP1 FN1 LYNX1 TCN2 CSPG4 LYVE1 TPI1 ZP2 PTPRN2 PGM1 XAB2 SLITRK3 DDAH2 CAMK2D DMXL2 CNTN4 AP2B1 MDH2 GGCT TMEM132C IGF2R IGFBP5 LCAT ACP2 GNPTG SEMA4C GALNT16 GALNS RCN1 FMOD SIRPB1 HEG1 EGFR JAM3 EPHA4 C1R GAA GAPDH SPOCK2 MYOC KRT5 FREM2 PNOC JCHAIN ICAM2 C1RL RNASE4 LAMA4 AKR1A1 AJAP1 NRXN1 GPI ITM2B PGLS SORCS2 AXL CBLN3 TRIM3 F2 ADGRB2 NLGN2 TREM2 CCL14 GDA NEGR1 CADM2 GRIA2 DNASE2 NENF HS6ST2 FGL2 PLAUR CENPF MRC2 SORCS1 PRRG1 HSPE1 HSPA9 CALY F10 ACAN CEMIP CADM4 AGT TGFBR3 NTRK3 GOLM2 AGRN F9 CHGB LRIG2 RTN4R PLD3 CSTA CALB2 MCAM IGFBP7 ADAM28 TMEM59L PRAP1 S100A1 B4GAT1 ACACA OLFML2A HEXA SAA1 CDH11 SELENOP ABCB9 A4GALT INPP5D DDT LCN2 EFNB3 SLIT1 PARK7 STX1B CD320 SEMA3A CNTN6 EDN3 RTBDN GOT1 DPP7 ARSG CNR1 SCN3B UGT8 C1QB SHISA5 ALDH1A1 SUN3 CALB1 AMY2A PGK1 PLGLB2 KRT9 HYOU1 PLXDC1 EPHA5 GAPDHS B4GALNT1 CAMK2G ERAP1 LRRTM2 ACYP1 DMKN PDYN PPIAL4G STMN2 CDH7 EIF4G3 CHI3L2 BLMH PRDX6 MAPT GLA CAT NPPC GALNT7 C1QTNF3 PCDHAC2 RGMB RIDA FTH1 APOB OPCML ADGRB3 PROS1 CHST12 STC2 HPRT1 TMSB4Y CALML5 PLXNB1 WFIKKN1 PRDX2 KIT B4GALT5 ITIH2 DAG1 NEFL SPOCK1 VWA1 VAPA FAM3C ADGRL3 MXRA8 GRIA4 FSTL4 PCSK1N PLXNA1 C7 IGSF8 TXN CALR SF3A1 CDH3 KLKB1 APOC2 MGAT3 KLK11 UBQLN1 C1S CNDP1 SCG3 TAGLN3 NTM NRXN2 CPAMD8 MFGE8 CANT1 F11 LAMC3 MANSC1 PTPRN HBA1 PPIB C1QL3 LILRA2 CRB2 ADAM11 ORM1 LOC102724971 HJV SELENOM NPM1 PCDH10 UBA52 C1QC USH2A MAN1A1 C5 DRAXIN PLXNA2 CFHR2 HSPB1 GSN LRP11 DCN SEMA6B TAFA5 CDH10 FSTL5 SPON2 SFRP4 VASN SELENOF MAN1A2 STMN1 APOD NSG1 SCG2 GPLD1 MDK VAT1L RAD23B GLO1 SRPX NSF TAFA2 TUBA1A PRSS1 RGMA CD14 ANGPTL7 VMO1 ITIH4 NPTN SERPINI1 RMDN3 TMEM132D BCHE SHH JAM2 APOE PTPRR PPP5C FGA DGCR2 POTEI GOLIM4 WFDC1 GAP43 ENO2 NPC2 SERPINF1 TIMP2 IFNAR1 LOC102723407 C1QTNF5 ATP1B1 PRELP SPRING1 SLC5A5 EMILIN1 SEMA3C PPIC RNASET2 GLDN CSTB PRRT3 DBH F13A1 ACTG1 YWHAE CACNA2D2 KRT16 KNG1 ULBP2 SHISA4 VLDLR ACHE KIAA1549L PLS1 TPD52 NAGLU HRG CDH4 SLC39A12 LRP1 CPQ SNCG IGLL5 CBLN1 NPEPPS C8G ACYP2 LGALS3BP SMPDL3B FRRS1L B3GAT3 HBD ENPP5 EXTL2 SQSTM1 CCK GDF11 HGFAC WDR11 KRT27 ST8SIA3 PROZ CA4 CST6 MGP BLVRB GALNT2 CDH2 AP2A2 PPT1 DPP6 EPHB6 WBP2 YWHAG CD109 TMEM132A SMPD1 NRCAM CAPG VWF HSPA8 LRP1B EMILIN2 FBLN7 FCN3 MPZ RPS27A GPR158 SNED1 BST1 OXT HBZ LAMA2 LDHAL6A DDAH1 MXRA7 ANGPTL2 MEGF10 GALNT18 AMY2B CD200 KRT10 LDHA CTSD DLD PTPRM KLK6 MAN2A1 TGM4 HS6ST1 TAC3 PLD4 FAM171A1 SOD1 BASP1 FSTL3 LBP FAT2 PCSK1 APMAP PRRT2 CLSTN3 LAMC1 CYTL1 TGFBI TXNDC5 DNAJC3 ACTBL2 DEFA3 CSF2RA DCBLD2 NBL1 CAMK2A NQO2 ENPP4 CSF1R SIAE OGN THY1 SLITRK1 VAPB MAG ADAMTS1 GASK1B FCGR2C CELSR2 APOL1 RAB1B PGK2 NRP1 XPNPEP1 DKK3 TIE1 MSLN HYAL1 GALNT6 LAIR2 CRABP1 VAMP3 RBP4 HK1 SEZ6L ENTPD6 PDGFB EMILIN3 GFRA2 CTSV FGFR3 CTSK ACE KRT6B SHISA8 HAVCR2 DSC2 EFNA1 PENK C11orf87 C1QA NPTX1 FUCA1 LSR LMAN1 GSS NFASC CGREF1 ARSA CXCL12 DPP10 CHAD ADAM22 MST1 SDF4 PIANP SERPINF2 UNC5B MYDGF PCMT1 CPD KRT25 COL5A1 NRN1 GPX3 TMEM25 METTL18 C4A AP1B1 ABCA2 EFEMP1 EFCAB14 CFHR1 TYRO3 ACTC1 FSTL1 PTPRK ICAM5 BSG PPIAL4D TAGLN UBE2L3 LTBP4 CLSTN1 PCDH9 CNTFR PAM DSC3 GZMH ALB SERPINB6 RTN4RL2 TMED4 SERPIND1 UBE2V1 CHRDL1 PVR COL15A1 FABP3 CDKL1 HP VGF LAMB1 LAMA1 PCP4 BTD PEPD C8B COL6A3 LTBP1 ITIH3 MAN2B2 IL6ST ABI3BP CPE CLSTN2 ECM2 VTN FBLN5 CTHRC1 WDR1 YWHAB MMP14 S1PR1 PROCR MRC1 PLD5 EFNA3 CPN1 KRT222 PLGLB1 SSC5D HFE CD163 COLEC12 JAG1 CLUL1 DCC IL1RAP UCHL1 MERTK TGFBR2 LAMP1 GANAB PRKAR1A PTPRT PRDX1 CLIC1 VAMP2 APOH CXCL16 SH3BGRL MDH1 GNAS SMOC1 HSPA6 COMP FAH WFDC2 GOT2 HYI

Column: ALZ-20-6205-s001.xlsx-Sup_Table_6B-Names
Genes (1252): CBLN2 LY6H FAIM2 SERPING1 ALB EFEMP2 ACAN LRIG2 GMFB ERBB4 VWA1 YWHAE STC2 GFRA2 IFNAR1 NAGA APOL1 COL14A1 LAMP2 NRGN LSR SEMA4D EPHB2 OXT CDH10 CLIC1 ST6GALNAC1 SPOCK3 COTL1 SLC39A12 PLAUR HEG1 CD14 DLK2 MXRA7 HSPA8 F13B ACTG1 UBA52 SORT1 LGALS1 RGMB LBP ADA2 SERPINA10 KRT5 QSOX1 CSPG4 CHI3L2 MAN1B1 CFI PLGLB2 ABI3BP VCAM1 ICAM5 B4GAT1 SIRPA STK31 NICOL1 SELENBP1 IFNAR2 DAG1 CD59 BLMH CTSL SYT7 ITIH1 SIGLEC14 TUBA1B ANGPTL7 IGLON5 APCS TMPRSS13 CTSB FN1 RNASET2 EMILIN3 FSTL4 QPCT TGFBR3 KLK6 NELL1 ORM2 CA10 PDIA6 CRELD1 YWHAB SLC5A5 FKBP2 S100A1 VCAN SERPINA3 CD44 CNTN4 PITHD1 TAC1 UBB B3GNT9 UGT8 C1QTNF3 CA11 TTR CDH7 LRRN1 CLMP PLXNA1 CAPG ADAM10 NBL1 SCN3B LRP1 FGFR1 PTPRD GABARAPL2 ACTBL2 TREM2 GRIA2 DDAH1 BMP6 CTSH PROCR TALDO1 GOT1 DDT LCN2 MANSC1 UQCC4 IGLL5 NXPH4 DCBLD2 PNOC CCDC126 S1PR1 COL4A1 APOM MELTF CDH18 CTSF COL12A1 VGF NAGLU C1QA HBB PLD5 FUCA2 CDH4 PRNP RTN4R PRSS1 POTEE KLK7 MOG NLGN3 ADAM28 SERPIND1 SEZ6 CNTN3 PRDX5 ST8SIA5 LINGO3 SNCG QSOX2 EFNA1 SNCA LILRA2 ADGRB2 CPXM2 ACTB MB AMY2A QDPR AGT SPINK6 SEZ6L PCDH9 LOC102724971 LAIR1 VAMP2 GNAS CRB2 SERPINF2 BSG CFHR1 HSPG2 SAA4 CTSZ CANT1 C1R TMED7 PROZ C1QB CAT CTSK NFASC CARTPT FAM20B MRC1 YIPF3 CHI3L1 PKM AHSG TFPI ADAM15 GSTO1 TWSG1 XAB2 ANXA5 RBP3 ATP1B1 UBE2V1 SIRPB1 ADIRF PENK SYT2 ADAM23 LAMB2 CST6 EFNB2 NEU1 IGFBP5 YWHAZ B2M CDH1 POMGNT1 GOLIM4 GINM1 SIRPG C9 EMILIN2 RNASE4 CD81 PTPRG CHST12 APOD PPT1 UNC5C GPC1 C4A CHID1 AMY2B ICOSLG ITIH3 THBS1 KRT2 C1QTNF5 SPARC BGN MT3 CAMK2G FBLN1 PCSK5 PCOLCE AKR1A1 RAD23B VSTM2B SPOCK1 METRN MDN1 PRDX4 UBQLN2 GPC4 ST3GAL6 HYAL1 SKP1 CBR1 SGCE SCUBE1 HK1 METTL18 CTBS COL21A1 PIK3IP1 OSCAR PRG4 CDH22 OMG C3 SEMA4B TNFRSF1A EPHA4 NOTCH3 EPHB6 APLP1 MMP14 SERPINA1 PRAP1 WSCD1 DMKN GALNT6 C1QC STX12 RTN4RL1 GAP43 INPP5D CEND1 TRHDE ROBO4 PRCP SPON1 MDGA2 PLBD2 FCGR2A TPBG TPM1 LINGO1 CD320 RCN1 RARRES2 CD93 ALDOC KRT9 SEMA3F TMEM132C ACHE DSC3 PVR MT1F ENDOD1 S100A4 TMEM132D FAM20C CADM3 ISLR2 SLITRK5 KLK11 BCAM RNASE2 SAA1 NPTXR FUCA1 FBLN7 TIMP4 PRRT3 VNN1 IMPA1 GAS6 WFDC2 CPD DPYSL2 FRMPD1 PGM1 GSN MESD CACNA2D1 HSPE1 CST3 GLOD4 F12 C11orf87 PON3 CFHR3 PGLYRP2 SOD1 APOA1 EPDR1 MERTK PZP PRDX1 TIMP1 GFRA3 GSR SFRP4 TGFBI TAFA5 GDI1 ATP6AP1 CSF1R CACNA2D2 C2 S100B METRNL CCK ADAMTS2 CLSTN3 FOLR1 L1CAM CBLN4 GASK1B TGM4 MAN1A2 CNTFR MPZ LYZ RTN4RL2 CEL CENPF ABCA2 MEGF9 DTD1 PLOD1 PLTP GALNT10 ESAM CDH8 C6 F5 F9 SEZ6L2 TAGLN3 SIL1 ANG C7 SH3BGRL3 ACP2 CFB SLC39A10 HGFAC MAN1C1 SDF4 ISLR CHST15 APOE FGFR2 TXNDC17 GLA LGALS3BP YWHAG CALY RBP4 GLO1 SF3A1 CNDP1 FGL2 MT1E IGFBP6 SORCS2 VASN MEGF10 KIAA0319 PLA2G15 CPM CDH9 ADCYAP1 RELN SEMA3C ULBP2 SELENOF MGAT1 FAM174A CNTNAP2 CNTN6 SORL1 ST6GAL2 CCN2 GOLM1 CFD ECM1 C16orf89 POFUT4 KIT EPHA7 GALNT17 EFNB3 FTH1 WDR11 SULF2 MXRA8 PCDHAC2 SERPINB1 PRELP SERPINE2 PAMR1 DLD LMAN2 DPT ADGRL3 ANXA2 STAB1 SHISA7 UBC PGAM1 RNF13 ADGRB1 B4GALNT1 PCP4 CHRDL1 NECTIN1 PODXL2 SBSN ENO2 ITIH2 CTSO DOCK10 C1QTNF1 SCUBE2 TAFA2 BMP1 HDHD2 LSAMP AGRN IGFBP2 CORO1A PBXIP1 CDH6 GALNT2 CHGA CRYM COL1A2 APOA4 CBLN3 PPIC ADGRL1 SHH FABP5 DPP10 KRT1 PVALB AEBP1 PEPD C8A GDA MARCKS CRHBP NTRK2 C5 SCRG1 ENO1 MMP11 F11 MAN1A1 HFE TMEFF1 DMXL2 EGFR SERPINB6 PDGFRB CFH PIANP CPE PRKAR1A CNR1 CPB1 OLFML2A NLGN2 DNASE2 TIE1 WDR1 SERPINA6 IFI30 BCAN LAMA4 CTSS SH3BGRL HBA1 FSTL1 NRCAM LAMA5 SELPLG PFN1 THBS2 NEO1 SHISA8 OMD SOD2 MIA BDNF MGP SOD3 VSTM2A IGFBP4 EPHA10 A4GALT CLSTN1 CLN5 SLITRK4 CUTA TFRC NID1 CADM4 PSAP ECM2 XXYLT1 NCMAP PARK7 SHBG PLXNB3 FAH ENPP2 MT1B CACHD1 CETP SPP1 CYTL1 COL6A3 PRDX6 GGH CCER2 CPVL SEMA3B GLG1 LDHB MSTN HYOU1 MAPT PLD4 TNR COL6A1 PLOD3 SCN2B SMPDL3B ENPP4 ITIH4 FOLR2 CSTB PI16 SCG5 KNG1 PPIAL4A SLITRK1 PTPRN CD55 CRISP3 C8G SPARCL1 CDH2 PDYN KRT18 SLC38A10 ATRN APOB CFHR2 SPOCK2 FGFR3 FGB ENTPD6 NPDC1 ADAM9 CXCL12 PDIA3 RPN2 PRDX2 LDHA NXPH1 PCSK1 C4BPB TXN DNAJC3 ACYP2 CLSTN2 C1S MCAM COL4A2 CNTN1 SPON2 ARSA FBLN5 PCDH7 NEFL RMDN3 SCG3 CADM2 CPB2 PTN PTPRR ROBO1 CRABP1 LRTM2 LRP1B GPX3 A1BG MMP2 PCSK2 NRXN2 NPPC PRRT2 EFNB1 LOC102723407 FCN3 KITLG TBCA NPY TPI1 CPN2 USH2A PTPRN2 CALR OPCML TKT MDK FREM2 TMSB4Y CELSR2 ASTN1 RNASE1 C8B GOLM2 NDRG2 GPR158 FAM3C NCSTN WBP2 PGLS CSF1 GNPTG DKK3 NAXE JCHAIN NRP2 HPX FRRS1L A2M VWF PDGFD NGFR POTEI XYLT1 CLASRP B3GALNT1 RPS27A LMAN1 PRRG1 FAM234B PALM ZP2 NTM CAMK2D HSPB1 RGMA SYT1 PAPLN MAN2A2 ZNF648 APMAP SHISA5 OLFM1 MEGF8 DRAXIN NUCB2 IL18BP CD163 EHBP1L1 DCC HBD LTBP2 FCGR2C IGF2R TMSB4X ERP44 WFIKKN2 CLU IGFALS CHST3 FITM1 LDHC SEMA6D MAN2B2 UACA DSC2 EDN3 GDF11 EFCAB14 MIA3 THY1 TUBA1C MGAT5 PTPRS NID2 ENPP6 LCP1 MSLN CPN1 PPIB MRC2 ATOX1 LRRTM2 GAA ABHD14A SLC3A2 PTPRZ1 LUM HEXB ST8SIA3 KIAA0319L GRIA4 ECRG4 MT1G NPTN SELENOM MAN2B1 BCHE YWHAQ PDGFA TXNDC5 GALNT13 ANXA1 AXL TMSB10 HEXA ENPP5 SIGLEC5 COL15A1 TYRO3 STMN1 NRN1 HTRA1 POTEF SERPINF1 THBS4 KRT10 F2 ALDH1A1 SPRING1 COL28A1 PTPRK PLD3 IGFBP3 MFGE8 APOC3 NOTCH2 SRGN B3GAT3 TNC CDH13 EXT1 HAVCR2 APOH COLEC12 PCDH10 SRPX OLFM2 CD248 ATP1A2 HS6ST1 SIAE HLA-DRA PLEKHB1 FSCN1 NPTX1 TMEM132A UNC5D APOA2 CADM1 FURIN PGRMC1 EPHA5 PHLDB3 SST LTF CFL1 ASAH1 MSN GALNT1 RNASE6 AKR1B15 EXT2 RTBDN ICAM1 NEGR1 LTBP1 CNTN5 CLIC4 ELN SERPINA7 SEMA3A HSP90B1 ABCB9 SUSD5 FETUB SEL1L JAG1 KCTD12 FCGBP NRP1 DIPK2B FRZB NUCB1 PLXNA2 DIPK1C MYOC KLKB1 SMOC1 BASP1 SERPINI1 GLRX SERPINC1 ANGPTL2 SSC5D SLPI MFAP4 TGFBR2 SLIT1 CHRD VWC2 IGSF21 CEMIP CPAMD8 SEMA6A BST1 MT1H PEBP4 CLEC11A LRG1 ITIH5 PON1 VSIG4 COLEC11 DSG2 MMRN2 HSPA13 CXCL16 IGLL1 EIF4G3 NEDD8 GALNT15 WFDC1 CGREF1 SORCS3 CALB2 TMEM59L AMBP NPEPPS SCN4B SPINT2 PCDHGC3 ITGBL1 SHISA4 PLXDC1 NELL2 ORM1 CRISPLD1 MAN2A1 CDH20 ERAP1 APLP2 ADAMTS1 PPP5C CRTAC1 EFEMP1 SEMA3G ATF6B TUBA1A IDS FABP3 OPTN PCYOX1 CDH11 TPST1 SMPD1 CACNA2D3 FAP ASPH SELL IL1RAPL1 RECK CD99 FCGR3A HABP2 ITM2B ADAM11 IGSF1 STX1B FSTL5 CA2 DPP7 DBI ANPEP CTSA EFNA3 SEMA4C PCDHGC5 PPIA LRRC4 LGMN PDIA4 CAMK2B APOC1 UNC5B DGCR2 CP LRIG1 SMPDL3A VTN CTSD PCSK9 MGAT2 CXADR MT1X ALCAM F10 ITM2C GAPDH POSTN VMO1 FGA ADAMTS4 APOC2 LFNG LRP11 MLEC LGALS3 HSPA5 NTRK3 ADM LCAT LDHAL6A PEBP1 UCHL1 MANEAL SORCS1 MGAT3 BTD TPM2 SEMA6C AQP4 LRRC4B SERPINA5 STMN3 LAMC1 GZMH MIF CAMK2A HP LYNX1 NPTX2 PROC GC CCL14 CYCS CHL1 HPR GGCT SNED1 ACACA HRG PTGDS GRB2 CALB1 TAGLN JAM3 IGF2 COL6A2 EMILIN1 COCH PLGLB1 FBN1 PGK1 ADAM22 GPR37L1 GOT2 LAMC3 NUTF2 CHAD GALNT16 GSS ICAM2 PREP INHBB TPP1 APOF GRN CANX NCAM2 JAM2 KIAA1549L CHIT1 PLXDC2 SHISA6 NHLRC3 GNS B3GNT2 RIDA TCN2 FAT2 ADAMTS8 TNFRSF12A C4B AJAP1 GANAB MAG SEMA7A SPINT1 PTPRJ CD9 CDH15 MDGA1 MMP17 PTPRF AFM PROS1 PRKCSH CBLN1 CKB PCDH17 MDH2 RELT NPC2 GBA1 SCG2 ALDOA ACYP1 NDST1 ITGA7 AP2A2 MYDGF LGI1 ROBO2 LTBP4 GDI2 FSTL3 BPNT2 DCD SLC6A1 HS6ST3 FAM171A1 SUN3 EXTL2 YWHAH CTHRC1 C1QTNF4 MASP1 CLEC3B AZGP1 LAMP1 IGSF8 CNTN2 CYRIB BLVRB TPD52 FMOD VIM PLG PSAT1 CHST10 NSF PAM PCDH1 CLUL1 C1RL NDRG4 IL6ST VCL LYVE1 COMP PIGR MFRP HPRT1 DCN PTPRM EIF4B CNTNAP5 CA1 IL1RAP ARHGDIA OAF NRXN3 TF LRP8 MATN2 FLNA GPLD1 ARMH4 NCAM1 CPQ CNTNAP4 DNER B4GALT1 CD5L DPP6 GALNS NTNG1 SQSTM1 MINPP1 GPNMB IGFBP7 ADGRG1 S100A6 MT1A CD200 DDB1 KRT16 VAPA DDR1 TNXB AGA DLST APP RTN1 CSPG5 NSG1 CDH5 F13A1 C1orf56 TMEM132B C4BPA FBLN2 CTSC CTSV GPR37 OLFML3 SERPINA4 PLXNB1 SPINK1 CHGB UBE2L3 TEX15 LAMA2 LTA4H MANBA CA4 ESD KRT14 PRSS23 HAPLN2 SEMA6B LIPA NENF NRXN1 GALNT18 CD109 SELENOP ADGRB3 LAMB1 MST1 ATP6AP2 NCAN CFP NLGN1 GPI TGOLN2 PCDH8 RCN2 COL18A1 GSTP1 DPP3 TIMP2 HAPLN4 P4HB OGN CSF2RA PLXNB2 PTPRT PDGFB MT2A CD99L2 GALNT7 COL1A1 GLDN GM2A ART3 ACE TMEM25 MDH1 COL3A1 TMEM132E PCMT1 TAC3 TNFRSF21 FGG AP2B1 COL5A1 PCSK1N CALM1

Column: ALZ-20-6205-s001.xlsx-Sup_Table_6C-Names
Genes (1332): NUCB1 TGFBR3 CDH4 CENPF ATOX1 HAVCR2 ARMH4 BCAN RAD23B MAN1C1 POSTN GSR LGMN NEU1 ECM2 SPINK6 IGFBP2 CALM1 TGFBI CKB EFEMP1 VAMP2 RBP4 PAPLN LRRC4B PAMR1 ANGPTL7 SYT1 PCDH8 DSC3 RAB1A C3 SUSD5 CADM1 JAM2 A4GALT CHI3L2 HAPLN2 DPT PLGLB2 B3GNT9 NAGLU CD99 CHRDL1 VTN DGCR2 COL18A1 LGALS1 CFI ADGRL3 CD99L2 KRT222 PRDX6 MERTK ADIRF ACTA1 LYVE1 SLITRK4 CFL1 NDRG2 ACYP2 WDR11 NLGN4X PPIC MIF CA2 NOTCH2 PTGDS CAMK2G HSP90B1 BGLAP PEBP1 C1QA COL4A2 GGH ADAMTS8 GSTO1 B2M CDH15 PDGFD NRP1 TUBA1B AFM LUM LINGO3 PTPRN ICAM1 AGT MGAT1 ADAM9 WFIKKN1 HTRA1 KRT16 PCMT1 KRT12 POFUT4 OMD COL6A1 HP TNNC2 CD5L IGFALS ITM2B TPBG CTSD CFHR2 SCG2 USH2A PTPRG CEND1 COL1A2 FRMPD1 ALDH1A1 QPCT CA4 APOC1 PDGFB CHI3L1 FBLN2 PRRG1 CD14 TMEM132E VIM MIA S100A6 RTN4RL1 UNC5B GPR37 ACTC1 QDPR NAXE NDRG4 ATP6AP2 TWSG1 CNTNAP2 DRAXIN TMSB10 CTSL HEPACAM NENF GNAS TFRC TMSB4Y LGALS3 PEPD P4HB PRSS23 B4GAT1 CCER2 NRN1 MAN2A2 PLS1 APOA1 KRT2 TPD52 NPTX2 FGL2 PLD4 HDHD2 TIMP2 CHST3 NPDC1 PGM1 VIT SLC3A2 ADA2 STC2 FABP5 CHIT1 CPE MAN1B1 IL18BP SELENOF LAMA5 NEO1 GOLM1 GMFB METRN CD59 IFNAR1 DLK2 MT1H GDI2 FOLR3 KRT28 CEL RCN2 DNAH5 XXYLT1 ACHE PLG PLXNB1 PIK3IP1 KIAA1549L CALY TPM1 C6 MT3 TYRO3 HRG LRTM2 FCGR2A OGN MDGA1 UBA52 C7 MANEAL CDH18 LSAMP A2M BCHE LAMP2 MPZ GALNT18 BMP1 OLFM1 FSTL3 ADAMTS3 C4BPB SHISA5 ACTG1 DBH PDIA3 IDS CXCL12 CDH13 ZNF648 STMN3 PCSK9 NRP2 DCC VAPB CHGA PSAP CNDP1 JCHAIN FBLN7 RNASE1 CHID1 CNTFR PRDX1 F5 GALNS YIPF3 SELPLG PBXIP1 HPRT1 CGREF1 ASTN1 NXPH1 CD163 AKR1A1 C4B C8G CYCS GAA ACTBL2 LTBP1 SNED1 ENPP2 CDH3 MARCKS GALNT2 CTBS PPIAL4G METRNL PLEKHB1 NAGA PGRMC2 ANGPTL2 C1QTNF5 ADAM10 SFRP4 CNTN2 ERAP1 RECK MFRP ATF6B APOA4 KCTD12 IGFBP4 B4GALNT1 BLMH LYZ SERPINA7 DBI SPINK1 SIGLEC5 TNXB GGCT SPOCK2 LAIR2 LDHA F9 CACNA2D1 AJAP1 CRYM CAMK2D IDH1 A1BG SST ARHGDIA PGAM1 BASP1 RMDN3 GALNT13 CXCL16 GZMH SERPINI1 FCGR3A NRXN3 FAM174A TIE1 TNR MDK HFE NHLRC3 CYTL1 C1QB PALM XAB2 HBA1 CPN1 CD200 PGLYRP2 CLUL1 DEFA1 PLAUR DNASE2 NCAM2 GRIA2 CRISP3 HYI OXT PRNP FAIM2 CACNA2D2 IGSF1 LDHC CFD LINGO1 CAPG PSAT1 EPHA4 ST3GAL6 ADGRB1 SCG5 DES SYT7 ADAM15 SEZ6 NEFL ITIH1 RGMA NCAN SERPINA10 CST6 DDT CAMK2A LAIR1 DIPK2B PKM TKT ITIH5 DPEP2 YWHAZ NID2 THBS4 IGF2 EFCAB14 MINPP1 CRELD1 EXT2 ADGRB3 PAM VGF CAT SOD3 OPCML FCGR2C C1QL3 PCOLCE EFNB2 IFI30 PLOD3 PCDH9 MAPT FAP PVALB GAP43 SIGLEC14 WDR1 LRIG1 SPINT2 ENPP4 PCDHGC5 GSTP1 HAPLN4 NQO2 SPOCK1 GPNMB HPX SERPINA3 MST1 TAGLN3 KRT1 ENPP5 APLP1 PCDH10 GALNT7 NCSTN KLKB1 ABCA2 SERPINE2 ENPP6 PTN GAS6 NLGN3 LBP S100A7 CDH2 GOLIM4 NEDD8 MATN2 AXL AGA PRG4 FGB GALNT1 DAG1 CTSK CPM IGFBP5 LDHB CALML5 UGT8 C1QTNF4 MOG UACA NPTXR VSTM2A PVR XPNPEP1 GPX3 MT1B SMOC1 DCD PRDX4 TMEFF1 LOC102724971 FGA EXT1 PCDHAC2 PROC LAMB2 CD93 TALDO1 MRC2 VAMP3 RELT PGRMC1 MELTF THBS2 C1S YWHAH GNS PRKCSH TTR LAMA4 NBL1 RARRES2 CELSR2 ADGRB2 MEGF8 PHLDB3 COL1A1 FGFR3 SBSN PLD3 FURIN SUN3 SEMA3A SERPINA1 LYNX1 HGFAC ST8SIA5 RAB1B FSTL1 CPB1 AMY2B APOB UBQLN2 DDB1 CBR3 CRB2 EXOC3L4 SELL PDGFRB EMILIN2 CDKL1 SEMA4D PLXNA2 EDN3 PDIA4 ITIH2 CPVL DCBLD2 OMG LRP11 ROBO4 PEBP4 GASK1B KRT26 GMFG SPP1 SERPING1 IGFBP7 ATP6AP1 GRB2 PTPRN2 COL6A2 PCP4 CARTPT CBR1 GGT7 VAPA ROBO1 MMP11 LTBP4 EFNB1 LCP1 GC AMY1A IMPA1 ULBP2 RBP3 AP2B1 MSN PDYN KRT14 AKR1B15 AP2A2 CSPG4 VCAM1 SPARC COLEC11 GLDN FAM20B CFH FCGR3B MAN2B1 APMAP CFHR3 TATDN1 NUCB2 NXPH4 PRKAR1A CRHBP ADCYAP1 OAF BDNF HBZ CDH11 ELN PTPRZ1 CPAMD8 HPR APOE TEX15 VAMP1 ABHD14A SIL1 PPIAL4A CCL14 PRCP CALR NGFR RTN1 RCN1 TMEM132D CLEC3B F10 CANT1 LSR BPNT2 LRIG2 S100B UBQLN1 METTL18 SYT11 PROS1 GLOD4 RPN2 ALCAM WFIKKN2 CSF2RA ICAM5 GPR158 HSPB1 FMOD MMP2 CDH9 BCAM MAN1A1 B3GALNT1 OLFML2A XYLT1 UBE2V1 FSTL4 PGAM4 PCSK1N PPIAL4D AMY2A CBLN4 PLGLB1 EFNA3 GNPTG DDR1 ST6GALNAC1 LTA4H CDH1 TUBA1A KRT9 VASN TPPP3 PCSK6 MEGF10 GFRA2 SPARCL1 HEXB GNRH1 CSF1R PCSK5 COMP NRXN1 ADAM11 NUTF2 NRCAM FRZB BGN MSTN PRELP DSC2 IGLL1 PLA2G15 DLST IGLL5 AZGP1 SORCS3 COTL1 ITGA7 LILRA2 CP NSG1 CDH10 CHST8 COL14A1 CPXM2 FRRS1L TK2 EFNA1 PPIB FN1 SCN4B GRN EPHB6 MGAT3 SEMA3F VWA1 KRT18 CTSA TNFRSF21 THBS1 APOF SHBG LRP1B GOLM2 FUCA2 HJV NRGN NTRK2 SH3BGRL NPTN MDN1 PDIA6 PLXNA1 ANPEP TPM2 GALNT10 DOCK10 MSLN CTHRC1 LMAN1 MFGE8 KRT27 SCN3B ALB ADM ORM1 DCN GLG1 MMRN2 LAMA2 TF CLSTN1 CD81 EPHA10 ECM1 RIDA F13A1 NLGN2 PPIA TMEM59L MIA3 MESD GRIA4 DMKN SPON1 WFDC1 EPHB2 C1QTNF1 SORCS2 PLXNB2 RNASE4 CNTN6 MYDGF SERPINF1 SCRG1 MANSC1 PTPRF FSTL5 GSS ABCB9 SLPI CCK KLK11 TNFRSF12A CTSO MEGF9 HSPA8 DPP6 GALNT16 HSPA2 ANXA1 TIMP4 HS6ST2 CSF1 SLITRK5 CHAD CTSC CACNA2D3 FBLN5 MRC1 EMILIN3 SCG3 ASPH SEMA3B CD320 MT1F SDF4 TMEM132A SEZ6L2 QSOX2 PROZ NLGN1 COCH FREM2 APOA2 FSCN1 CTSF SOD1 ADAMTS1 POTEF NPEPPS CLU TMCC1 KRT24 OLFM2 DNER IGFBP3 ORM2 TMEM25 TMPRSS13 CLASRP NELL2 ACTG2 MGP COLEC12 ABI3BP PPIAL4E MAN2B2 EFEMP2 GDI1 HBB CRISPLD1 WSCD1 LCN2 AQP4 GDA WBP2 HSPA1A ENO1 KNG1 MDGA2 CNTNAP4 CNTNAP5 CTSB IL1RAP SHISA6 PCSK1 PLXNB3 IGSF8 SLC39A12 DNAJC3 MT1A ISLR2 RPS27A SEMA6A LGI1 FCN3 CLSTN3 F13B SLC39A10 PRSS2 NPC2 MDH1 S1PR1 ANG APOD TXNDC17 KRT6B ANXA5 SHISA7 MAN2A1 GOT2 ESD HYOU1 GALNT15 FLNA TNFRSF1A MGAT2 SLC6A1 PLBD2 HLA-G DLD TMED7 PGK1 CADM3 YWHAQ UBE2L3 CLEC11A PARK7 MMP14 PLOD1 ACAN ENDOD1 PNOC ACP2 CTSH CA11 PCDH1 FBN1 STAB1 BMP6 TBCA DEFA3 FAM171A1 FAT2 PDGFA FGFR2 CHST12 PRDX2 FAM3C PLXDC2 TREM2 NTRK3 LIPA YWHAB SORCS1 ERBB4 CRTAC1 CTSV JAM3 EHBP1L1 CPQ CNTN1 CPN2 B3GNT2 MAN1A2 PCSK2 FKBP2 C16orf89 C9 NFASC SIRPB1 GOT1 COL3A1 CBLN2 GLA CA1 NTM SMPD1 PTPRS LOC102723407 FBLN1 CEMIP ADAM23 F12 SPINT1 SHH PRDX5 TAFA5 C4BPA PREP COL12A1 SERPINA4 KRT5 TMEM132B PTPRR BTD APOL1 SMPDL3A AGRN CFB OLFML3 CD55 FGG SIRPA HABP2 VWC2 SAA1 SERPINA6 CLIC4 RAB35 ST6GAL2 SELENBP1 MDH2 STK31 F11 IL6ST NELL1 NECTIN1 RGMB GPLD1 FOLR1 GLRX MXRA8 KDM2A RNASE2 ACE ST8SIA3 UBC ARSA CD109 GABARAPL2 CALB2 IGLON5 LAMC3 SHISA4 FKBP1A PLXDC1 PPT1 ASAH1 DPP10 UCHL1 WFDC2 TNC GSN SEMA6B LDHAL6A NTNG1 PPP5C C11orf87 HEXA TCN2 PRRT2 CLMP CHST15 LOX COL15A1 SERPIND1 CYRIB KIAA0319 PTPRJ APCS CBLN3 B4GALT1 GINM1 SPON2 C1orf56 HSPE1 FAH LCAT HSPG2 LAMP5 PTPRK S100A1 FGFR1 LRRTM2 TXN PGK2 SH3BGRL3 HYAL1 PROCR ACYP1 STX12 APOH TGOLN2 GPR37L1 PIANP EXTL2 TAC3 HSPA5 MT2A TPP1 APOC3 JAG1 TRIM3 TFPI TIMP1 EMILIN1 SORL1 UBQLN4 SORT1 MT1X MT1E GFRA3 SLC38A10 IL1RAPL1 GM2A MANBA AHSG SERPINB1 C4A CDH6 NSF IFNAR2 ADAM22 CDH20 ATP1B1 IGFBP6 MXRA7 STMN1 HSPA13 CNR1 GANAB PLD5 QSOX1 PI16 ADAMTS2 SAA4 NICOL1 SNCG POTEE NRXN2 ZP2 COL21A1 CA10 AEBP1 SLC5A5 FAM20C VWF SEMA6D DSG2 DMXL2 PGLS CBLN1 ITGBL1 NPM1 C8A PODXL2 NPPC CFP LMAN2 CRABP1 NOTCH3 PITHD1 GPC4 ENTPD6 OSCAR CACHD1 MAG IGFBPL1 CDH5 FUCA1 NLGN4Y NPTX1 FOLR2 EIF4G3 INHBB DPP7 MB SOD2 PRSS1 TXNDC5 C8B SERPINA5 SSC5D LRG1 VNN1 ALDOC BST1 PCDH7 EPHA5 FITM1 GDF11 LAMP1 SLITRK1 SEMA3G ATP1A2 CNTN4 SCGB1A1 SEMA6C PON1 LRP1 DNAAF1 KIT NCAM1 FABP3 CD9 HK1 ITM2C KLK7 PPIAL4C SCUBE2 RNF13 SIAE FCGBP PCDH17 APLP2 CETP SHISA8 GAPDHS CALB1 CST3 HEG1 MFAP4 HS6ST1 YWHAG CDH8 SELENOM SCN2B POTEI SNCA ERP44 STMN2 RTN4R POMGNT1 FAM234B PZP NCMAP STMN4 ITIH4 CANX GALNT6 PLTP CPD TGM4 CDH22 SEMA7A VMO1 CHL1 TPST1 CPB2 PRAP1 LTBP2 TMSB4X DIPK1C SEMA3C ICAM2 NPY AMBP NDST1 ENO2 ANXA2 GPC1 SPRING1 MCAM PENK CXADR SERPINB6 EIF4B MYOC BLVRB APOC2 KITLG CUTA TMEM132C NID1 GPI S100A4 UBB CADM2 NEGR1 VCL CLSTN2 KIAA0319L ITIH3 ACTA2 RELN APP MASP1 LGALS3BP ESAM SPOCK3 CDH7 CLN5 LFNG SIRPG TAC1 EPHA7 HS6ST3 IGF2R ALDOA C1QC INPP5D SERPINF2 PTPRT CHGB CSTB PRRT3 RTBDN ISLR SMPDL3B PON3 EGFR SGCE CAMK2B C1QTNF3 SELENOP LAMC1 COL28A1 ACTB RTN4RL2 PTPRD SRGN C5 UNC5D ART3 LTF VCAN MT1G IGSF21 CADM4 BSG SRPX SERPINC1 EFNB3 SEMA4C PCDHGC3 LAMB1 PIGR CTSS C1RL CD248 CFHR1 GLO1 L1CAM DTD1 CLIC1 RNASET2 B3GAT3 SF3A1 TAGLN FETUB GALNT17 TAFA2 SEZ6L SCUBE1 APOM LRRC4 EPDR1 GAPDH CSPG5 MLEC CCDC126 KRT10 CORO1A DDAH1 THY1 LY6H CNTN3 CHRD SYT2 C1R HLA-DRA COL6A3 CNTN5 C2 PCYOX1 STX1B LRP8 DKK3 SULF2 TPI1 UNC5C VSIG4 OPTN CTSZ SLIT1 DPP3 SEL1L ADGRL1 YWHAE CHST10 LRRN1 RNASE6 ADAMTS4 ATRN ROBO2 VSTM2B COL5A1 HBD PFN1 CCN2 UQCC4 MGAT5 FTH1 COL4A1 MMP17 TUBA1C ECRG4 TRHDE HSPA9 SEMA4B ACACA GBA1 ICOSLG KLK6 SKP1 CD44 F2
